Paper: PMC5520920
Source: Rummagene, which extracts columns of genes from supplementary tables. Genes are given as human symbols even where the study used another organism, and not in the table's order.

Column: cddis2017264x4.xlsx-SupTable_1-Unnamed_8
Caption: Click here for additional data file
Genes (277): ABHD17A ABHD4 ACBD4 ACER2 ADGRF5 ADM2 ADPRS AGBL3 AGO4 AKAP1 ANKMY1 ANKRA2 ANKRD9 APCS APLNR APOL2 ARHGAP22 ARHGAP28 ARHGAP33 ARHGEF3 ARPP21 ASB11 ASNS ASTN2 ATF3 ATP1B4 BARX1 BLOC1S2 BORCS7 BPIFB4 BTBD8 C1S CA5A CACNG4 CALCA CALML3 CAMKK2 CATSPER3 CBX4 CCDC150 CCDC181 CCDC82 CCDC89 CCDC9 CCL8 CCNG2 CD109 CDKN1A CDR2 CEL CHAC1 CHODL CIMAP1C CLCA2 CLDN19 CLDN3 CMA1 CMKLR1 CORO6 CREBL2 CRISPLD1 CSNK1A1 CST8 CYP1A1 CYP3A43 DCP1B DCUN1D5 DDB2 DDIT3 DDIT4 DEPP1 DQX1 DRAM1 DSC1 DSTYK DYNC2I2 EIF4EBP1 EML1 EPHX3 FAM53B FAS FDXR FKBP4 FOXO1 FOXR2 FZD2 G2E3 GALNS GDF15 GDF9 GDPD4 GJA10 GNG4 GNG8 GPR55 GRIN2C GSX2 GTF2B GYS2 HLA-DMB HLA-DOB HMOX1 HNRNPA0 HTR4 IDH1 IL4R INCA1 IQCN IRGC ITGA11 ITIH6 ITM2B ITM2C ITPKC ITPR2 JDP2 KCNAB1 KCNJ11 KCNMB4 KDR KLB KLC4 KLF5 KLHL31 KLHL4 KLHL6 KRTAP19-5 KRTAP19-6 KRTAP8-1 LAMC2 LBH LNPEP LOXHD1 LRRTM4 MAFB MAMDC4 MAMLD1 MDM2 MFSD2A MIER1 MLST8 MMP8 MR1 MRGPRD MRPL49 MTURN MXD1 MYOCD NAB1 NAT10 NBR1 NLRP14 NLRP3 NPAS2 NR2F6 NRSN2 NTPCR NUDT4 OR1I1 OR2B2 OR4D10 OR8B8 OR8K5 ORAI3 OSCAR PACSIN3 PADI2 PCDHB9 PCLO PDE4D PEF1 PHLDA3 PLEKHH2 PLK2 PLK3 PNMA8A PNMT POLD4 PRC1 PRF1 PSRC1 PTCHD4 PTGS2 PTPRE PXDC1 RAB27A RASSF8 RET RETSAT RGS1 RGS16 RIMS2 RING1 RINL RPL35 RPL39L RRM2B SACK1D SELE SELP SERBP1 SESN1 SESN2 SLC12A5 SLC1A4 SLC23A1 SLC25A14 SLC25A16 SLC25A45 SLC44A5 SLC6A14 SLC9A2 SMIM11 SMIM12 SPINT3 SRRM3 ST14 ST8SIA2 STAT3 STK17A STK35 STYK1 TAS2R5 TDRD10 TERT TEX2 TEX35 TGFB3 TGM1 TIAL1 TLCD3B TLR5 TMEM215 TMEM51 TMEM9 TMT1A TNFRSF10B TNFRSF4 TPST2 TRAF4 TRAF5 TRIM23 TRIM56 TRIM68 TRMT44 TSC22D3 TSHZ2 TTLL7 UBE2D3 UBE2U UBQLN3 ULBP1 USP15 VGLL3 VIP VLDLR VN1R2 WFDC5 WFS1 XAGE5 XPC ZCWPW1 ZFP90 ZKSCAN5 ZMAT3 ZMYND12 ZNF14 ZNF211 ZNF273 ZNF274 ZNF324B ZNF576 ZNF7 ZNF75A ZNF770 ZNF79 ZNF862

Column: cddis2017264x4.xlsx-Sup_Table_2A-Unnamed_3
Caption: Click here for additional data file
Genes (506): ABCA3 ABCB1 ABCB8 ABCD4 ABHD6 ACAP3 ACER3 ADA ADAM15 ADAM23 ADAMTS3 ADCY4 ADCY6 ADGRE1 ADM2 AGPAT4 AGTRAP AKAP12 AKR1C4 ALAS2 ALDH1A1 ALDH2 ALDOC ALG2 ALOX5 ANGPT2 ANKRD42 ANXA3 ANXA5 APBA2 APBB2 APOL1 APOL3 APOL6 ARHGAP12 ARHGAP45 ARHGEF38 ARMCX5 ARSF ASPDH ATL3 ATMIN ATP10A ATP10B ATP1B4 ATXN7L1 AURKA BARHL2 BCL6B BEX3 BIRC5 BMS1 BORCS7 BRCA1 BTBD3 BTG2 C2CD2 C3 C3AR1 CACNB3 CALB2 CALY CAMKK1 CARMIL1 CASP9 CCDC14 CCDC146 CCDC68 CCDC88A CCKAR CCL2 CCL5 CCNA1 CCNJL CCSAP CD101 CD1E CD24 CD300A CD300LF CD36 CD5 CD84 CDCA4 CDK9 CDKN2C CFAP47 CHRNB4 CHTOP CIMAP1C CKAP2 CLEC2A CMPK2 CNMD CNP CNPY3 COLGALT2 COMMD5 COQ8B CORO2A CPED1 CPNE3 CPSF2 CRIM1 CRISP3 CROT CRYGA CSF3R CSTF2 CXCR4 CYP1B1 CYP2R1 DAPK1 DCDC2 DCP2 DENND5B DIAPH2 DIPK2B DNAI1 DNAJC9 DOCK6 DOK2 DOLPP1 DPYD DRC8 DSC2 DUSP19 DYNC1H1 DYNLT5 ECH1 EDIL3 EFCAB11 EGF EIF4EBP1 EIF5 ENAH ENGASE ENOSF1 ENPP2 EPB41L2 EPDR1 EPHB1 ERRFI1 ESRP1 EXOSC2 EXT1 EZH2 F2RL2 F2RL3 F8 FADS3 FAM107B FAM53B FAT4 FBN2 FBXL13 FGR FKBP4 FUCA2 GABRA2 GAD1 GAMT GATA5 GATD3 GBP4 GCH1 GDF3 GFI1B GJC1 GLIPR1 GNA15 GOLM1 GPC6 GPR174 GPR35 GPRC5B GRAP2 GUCY1A1 GUCY1B1 H1-6 H2BC14 HAS2 HAUS5 HBD HDAC9 HLA-DOB HLA-DPB1 HLX HMOX1 HPCAL1 HPGDS HRH1 HS1BP3 HSD11B2 HYLS1 HYOU1 ICAM1 ICAM3 ICOS IDO1 IFI30 IFITM1 IGF1R IKBKG IKZF2 IKZF3 IL10RA IL13RA1 IL18RAP IL23R IL27RA IL36B IL7R INPP5B INPP5K IRAK2 IREB2 ITGA2 ITGA2B ITGA9 ITGAM ITGB7 JAG1 JUN KANK1 KCNB2 KCNG3 KCNN1 KIF5B KLC1 KLHL3 KLHL31 KLRG1 LAT LAX1 LDB3 LDLRAD3 LGALS12 LGALSL LGMN LIMCH1 LMCD1 LMNA LOX LPXN LRATD2 LRP6 LRRC7 LTBP1 LYG2 LZIC MAGI1 MAGI3 MAMDC4 MAN1A1 MAN2A1 MARK3 MASP1 MCAM MCTP1 MCUR1 MECOM MEIS2 MFAP3L MGST1 MLC1 MLH3 MN1 MOCOS MPPED2 MPZL2 MRM1 MRPL44 MSANTD2 MYO3B MYOF NAA35 NAXE NECTIN3 NMRAL1 NRCAM NRP1 NRP2 NSUN6 NTN1 NTRK1 NTS OGA OLIG2 OR7A17 OR7C1 P2RX1 P3H3 P3H4 PADI4 PAG1 PAK4 PAPSS1 PAPSS2 PCDHB14 PCTP PDCD2L PDE4B PDE6G PDGFRB PHACTR2 PHC1 PHF7 PIEZO2 PIGW PITPNM1 PLAGL1 PLAU PLAUR PLEK PLOD2 PLPP1 PLSCR1 PLXDC2 PLXNA1 PMAIP1 PMP22 PNMA1 POGLUT3 PPFIBP2 PPP1CA PPP2R3A PRAME PREX2 PRKDC PRKRA PRORP PRR5L PSAT1 PSD3 PSEN1 PSME1 PTAFR PTGIR PTGS1 PTH PTH2R PTHLH RAB11FIP5 RAB30 RAB37 RAB39A RAB3IP RABGAP1L RAG2 RANBP17 RAP1A RASA3 RASAL1 RASEF RASGRP1 RBM25 RBM46 RBP7 REEP6 RENBP RGS1 RHAG RIPK1 RNASEH2A RNF208 RNH1 RPS15 RSAD1 RWDD1 RXFP1 RXYLT1 RYBP S100A16 SACS SAMD3 SAMD9L SAT1 SATB2 SDC4 SEMA6B SERPINA1 SF3A3 SFMBT1 SH3BP4 SH3RF2 SIN3B SKIL SLAIN1 SLC22A15 SLC2A13 SLC2A5 SLC44A1 SLC4A11 SLC4A8 SLC50A1 SMC5 SMO SNRNP40 SORL1 SPATC1 SPATS2L SPECC1 SPEF2 SPOCK2 SPTBN1 SRBD1 SS18 ST8SIA4 STARD13 STK24 STK31 STK33 STXBP6 SUCNR1 SULT1C4 SYNE3 SYTL1 TAP1 TAP2 TBC1D16 TCF7L1 TDO2 TDP1 TENT5A TES TEX30 TEX9 TFPI TGM3 TGM5 THBS1 TIAM1 TIMM10 TLCD5 TLR10 TLR4 TM4SF18 TMBIM6 TMEM121B TMEM147 TMEM156 TMEM217 TMEM266 TNFAIP3 TNFRSF1B TNIP1 TOP6BL TOR1AIP1 TP53I3 TPD52 TPST1 TRAF1 TRAFD1 TRIM36 TRIM62 TRIM65 TRIM9 TRPM4 TRPS1 TSC22D3 TSPAN15 TSPAN6 TST TTC39C TTC8 TTLL7 TXLNB TXNIP TYRO3 UBE2I UBE2L6 UBR3 UBR5 UCHL1 UNC13B VIP VPS13C VPS4B VSIG4 VSTM1 WDR45 WDR91 WFDC5 YAP1 YY1 ZCCHC17 ZCCHC24 ZDHHC21 ZDHHC23 ZEB2 ZFPM2 ZNF136 ZNF175 ZNF410 ZNF462 ZNF483 ZNF570 ZNF655 ZNF664 ZNF667 ZNF7 ZNF706 ZNF792 ZPBP2 ZPR1

Column: cddis2017264x4.xlsx-Sup_Table_2A-Unnamed_11
Caption: Click here for additional data file
Genes (662): ABCB1 ABCB8 ABCC2 ABLIM1 ACE ACO1 ACOX3 ACTN1 ACTR10 ADAM15 ADAMTS3 ADGRG5 ADRM1 AGTPBP1 AKAP19 ALDH1A1 ALDH3B2 ALDOC ALG9 ALKBH1 ALKBH2 AMHR2 AMOT ANKMY2 ANKRD22 ANKRD26 AP2M1 APBA2 APBB1IP APBB2 APC APCS APOLD1 APPL1 APRT AR ARGLU1 ARHGAP5 ARL13B ARMC7 ASB1 ASB11 ASF1B ATP6V1D ATP8A1 ATXN7L1 AURKA BACE2 BCAP31 BHLHE40 BIN1 BIN2 BKGD BLOC1S2 BLOC1S6 BNIP3L BRD9 BUB1 C10orf62 C10orf88 C12orf75 C14orf93 C16orf54 C21orf58 C2CD2 C3 CA5A CACNA2D4 CACNB3 CACNB4 CALHM2 CALML3 CARNMT1 CBY1 CCDC169 CCDC18 CCDC60 CCDC82 CCL2 CCL5 CCNB2 CCNG2 CD180 CD2BP2 CD300A CD300LF CD36 CD72 CD93 CDC16 CDC7 CDCA2 CDK2 CEBPA CELF5 CENPK CEP43 CEP76 CERS4 CFAP44 CFAP47 CFP CHEK2 CHGB CIAO1 CIPC CLDN3 CLPTM1 CLTRN CNPY3 COL4A5 COQ9 CORO1B CPED1 CPNE3 CPNE6 CPQ CPS1 CPSF2 CREB3L4 CRISP3 CRK CROT CTSO CXCR4 CYBC1 CYP1B1 CYP4F22 DACT1 DAPK1 DCAF4 DCAF5 DCBLD2 DCHS1 DDB2 DENND5B DENND6A DERL3 DHX32 DIPK2B DMC1 DNAH6 DNHD1 DOCK11 DOCK6 DPH5 DPYD DSC2 DSCAM DUSP19 DUSP8 DYNC1H1 DYNLT3 E2F1 EARS2 EEF1AKMT3 EEF1D EFCAB11 EFHD1 EFNB3 EFTUD2 EGF EIF2B2 ELP1 EMD EMID1 ENC1 ENOSF1 EPHX1 ERP44 EXO1 EXTL3 F2R FAM111A FAM174B FANCD2 FANCF FANCG FARP2 FASTK FASTKD1 FAT4 FBXL13 FBXL4 FGFRL1 FHDC1 FHL1 FKBP10 FPR2 FRAS1 FRY FZD5 GABPB2 GAD1 GAS2L1 GATA1 GBP4 GCH1 GCNT1 GDF3 GDPD1 GDPD4 GIMAP7 GINS3 GLB1L3 GLUL GMNN GNAI2 GNE GNG7 GOLGA5 GPAM GPATCH2L GPD2 GPI GPR155 GPR19 GPR68 GRIA2 GRIN2B GRIN2C GRIN2D GTF2B GUCY1A1 GUCY1B1 H2BC21 HACE1 HAPSTR1 HAUS1 HAUS5 HCK HDAC8 HEBP2 HLTF HPGD HPGDS HPSE HS6ST2 HSH2D HSPA4 HSPBAP1 ICOSLG IFFO1 IFI30 IFITM1 IFNA5 IFNA8 IFT43 IFT46 IFT70A IGF1R IKZF3 IL10RB IL18RAP IL1B IL1RAP IL23R IL2RA IL2RB INKA2 INO80C IQGAP2 IREB2 IRF2 IRF3 ISOC1 ITGA9 ITGAM ITGB7 JADE1 JOSD2 JPT1 JUNB KATNAL1 KCNMA1 KCNN1 KCTD12 KIAA0513 KIF13B KIF16B KIFBP KIRREL2 KIZ KLHL18 KLHL36 KLK6 KNTC1 KYNU LAPTM4B LAT LCA5 LCMT2 LDB3 LGALS12 LIMCH1 LIPE LMNA LNPK LPAR6 LPCAT2 LPXN LTBP1 LYVE1 LYZ MAGEB2 MAN1A1 MAN2B1 MAPKAP1 MARCKS MBOAT1 MCUR1 MDFI MED6 MEIS1 MEIS2 MGST1 MINDY2 MINDY3 MLH3 MLLT3 MMD MMUT MPI MPO MPZL2 MROH8 MRPL16 MRPL41 MRPL49 MSL3 MTMR14 MVB12B MYO3B MYO5B NAA16 NAXE NCF4 NDC1 NDST3 NDUFB10 NEK3 NEO1 NFS1 NIN NIPSNAP3B NISCH NMRAL1 NMT2 NOAZFP NPAS2 NPAS4 NR1H3 NRCAM NRIP1 NRN1 NRP2 NSD2 NTAQ1 NTS NTSR1 NXF1 NXPH1 OASL ODAD1 OPCML OR2C1 OR5AU1 OSBPL5 P2RX7 PACSIN3 PADI2 PAGR1 PALS1 PAPLN PAPSS1 PAPSS2 PARP10 PAXX PCGF5 PCID2 PCK1 PDE10A PDE4D PDE6G PDGFC PDGFRB PECAM1 PELI1 PERM1 PHACTR2 PHAX PHB1 PHF23 PHTF2 PHYH PIERCE1 PIEZO2 PITRM1 PKN1 PLAU PLAUR PLD4 PLEKHA5 PLOD1 PLOD2 PLXDC2 PLXNA2 PLXNC1 PMAIP1 PMS2 PNP PNPLA6 PODXL PODXL2 POGLUT3 POLA2 POLR2L PPFIBP2 PPIF PPP1CC PRAME PREX2 PSAT1 PSD4 PSMA5 PSME1 PSRC1 PTAFR PTGR2 PTH2R PTHLH PWWP2B QPCT RAB27B RAB37 RAB39A RAB39B RAB3IP RABGAP1L RAD51B RALGPS1 RANBP17 RAP2A RAPGEFL1 RARG RASGRP1 RASSF2 RASSF8 RBM25 RBM28 RBM46 REEP3 REEP6 RFX3 RGCC RGS9 RHAG RIPK1 RIPK3 RLF RNF141 RPAIN RPS6KA4 RRM1 RTN4RL1 RXFP1 RXYLT1 S100A16 S100Z S1PR2 SAT1 SATB2 SCAP SCUBE1 SELPLG SEMA6B SENP2 SEPTIN11 SERAC1 SERPINB6 SERPINH1 SESTD1 SETDB2 SFMBT1 SFXN1 SGCA SGK1 SGTB SH3BGR SHTN1 SIGLEC15 SIGLEC6 SIN3B SKAP1 SKIL SLA SLBP SLC18A2 SLC1A4 SLC25A10 SLC25A24 SLC29A4 SLC2A13 SLC2A5 SLC35A5 SLC36A3 SLC38A6 SLC46A3 SLC4A11 SLC4A3 SLC52A2 SLCO3A1 SMC5 SMIM15 SMUG1 SNAPC3 SNTB1 SNW1 SORT1 SPATC1L SPATS2L SPC24 SPCS3 SPECC1 SPOUT1 SPR SPRR3 SPTBN1 SS18 SSPN ST6GALNAC3 STARD8 STK33 STX17 STXBP6 SULT4A1 SUMO2 SYK SYNE3 SYT11 SYT5 SYTL2 SYVN1 TACC1 TANK TAP1 TBC1D14 TBC1D16 TBC1D32 TBKBP1 TBX19 TBXAS1 TCEAL9 TCN1 TDO2 TDP1 TEAD4 TEKT5 TENT5A TES TEX15 TEX19 TEX30 TEX9 TGM5 TGS1 THBS1 THEMIS2 THNSL1 TIAL1 TIMM50 TK1 TLCD5 TLR1 TLR3 TM4SF18 TMCC3 TMEM147 TMEM14A TMEM156 TMEM170A TMEM179B TMEM219 TMEM37 TMPRSS13 TNFRSF1B TNFSF18 TNIP1 TNMD TOP6BL TP53I3 TPD52 TRAF5 TRAPPC2L TRIM28 TRIM36 TRIM45 TRIP11 TRMT5 TRMT6 TRPS1 TSACC TSGA10 TSPAN15 TSPAN31 TSPAN6 TTK TXNDC9 TXNIP TYRO3 UBASH3B UBE2K UBE2L6 UBE2O UBR3 UCHL1 UGGT2 ULBP1 ULK3 UNC13B UPF1 URGCP USP15 USP4 USP46 VAV2 VN1R2 VPS13C VPS18 VRK1 VSIG4 VSIR WDR20 WDR35 WDR53 WDR76 ZBTB16 ZBTB32 ZDHHC21 ZDHHC23 ZDHHC7 ZEB2 ZFAND3 ZFPM2 ZIC2 ZMAT3 ZMYM1 ZNF154 ZNF189 ZNF217 ZNF234 ZNF273 ZNF441 ZNF442 ZNF570 ZNF581 ZNF600 ZNF672 ZNF77 ZNF770 ZNF79 ZNF81

Column: cddis2017264x4.xlsx-Sup_Table_2B-Unnamed_1
Caption: Click here for additional data file
Genes (481): AAK1 ABCD3 ABCE1 ACAA2 ACAT1 ACTL6A ACTN4 ACTR3 ACTR5 ADD3 ADNP AGFG1 AGPAT5 AHCY AHNAK ALDOA ANAPC1 ANP32A ANP32B ANP32E ANPEP ANXA1 ANXA2 ANXA5 ANXA7 AP5Z1 APOE APRT ARF3 ARFGAP2 ARGLU1 ARHGAP11A ARHGAP4 ARHGAP9 ARHGDIA ARHGDIB ARID3A ARL6IP5 ARPC1A ARPC3 ASNS ATAD2 ATP13A1 ATP1A1 ATP5F1A ATP5F1B ATP5F1D ATP5ME ATP5PD ATP6V1A BACC1 BAG2 BANF1 BAZ1A BID BIN2 BMI1 BOLA2 BRD4 BRD7 BTRC C1QBP CALM2 CALR CAPN1 CAT CCAR2 CD44 CDC42 CDK13 CDK2 CDK2AP1 CDK6 CEBPZ CENPQ CENPV CHAF1A CKAP2 CLPP CLTC CMAS CNN2 COPB1 COPG1 COX7A2 CPNE2 CPNE3 CPOX CPSF7 CPT1A CRNKL1 CSNK1A1 CSTF2T CSTF3 CTBP2 CTNNB1 CTNNBL1 CUL4A CUL4B CUTC CYCS DAPK1 DARS2 DCAF13 DCAF4L1 DCXR DDOST DDRGK1 DDX10 DDX24 DDX27 DDX39A DDX50 DHX30 DHX37 DIMT1 DLD DNAJA3 DNAJB1 DNAJB11 DNM1L DNMT3A DOCK2 DYNC1H1 DYNC1I2 DYNC1LI1 DYNLRB1 EHD1 EHD2 EI24 EIF2B2 EIF2S2 EIF3B EIF3E EIF3F EIF5 ELL ELMO1 EMC1 EP300 EPRS1 ERAP2 ERCC6L ESF1 ETFB ETV6 EVL FASTKD2 FKBP4 FLII FLNA FLNB FOXP1 FSCN1 FTSJ3 GANAB GCN1 GLMN GLUD1 GNAI2 GNL2 GRK2 GSN GSPT1 GTF3C1 GTF3C3 GTF3C4 H1-6 H2AC18 H2AX H2BC3 H3-3A H3C15 HADH HADHA HADHB HBA1 HDAC1 HDAC2 HDAC6 HELLS HERC5 HK1 HLTF HMGB1 HNRNPUL2 HSD17B12 HSP90AA1 HSP90AB1 HSP90B1 HSPA1A HSPA4 HSPD1 HSPE1 HSPH1 ICAM3 IDH2 IKZF1 ILK ING2 INTS7 IPO5 IPO7 IQGAP1 ITPR1 IWS1 JADE1 JMJD1C KAT6A KDM2A KHDC4 KIFC1 KLF13 KPNA4 LASP1 LBR LDHA LDHB LEMD2 LGALS1 LGTN LMNA LONP1 LYAR MACF1 MACROH2A1 MANF MAP4 MAPRE1 MARCKS MAZ MBD1 MBOAT7 MCM3AP MCTS1 MDH2 MED12 MED14 MED30 MEN1 METTL13 MGST2 MIDEAS MLH1 MLKL MORC3 MORF4L1 MPHOSPH8 MPO MRPL4 MRPL47 MRPS30 MX2 MYADM MYH9 MYL12B MYL6 NAP1L1 NCKAP1L NDUFA5 NDUFAF2 NDUFB10 NDUFS1 NDUFS7 NDUFV2 NES NIP7 NME1-NME2 NNT NOC2L NOC3L NOM1 NOP9 NOPCHAP1 NPM3 NSL1 NUCLEOLIN NUP210 OAS3 OLA1 ORC4 P4HB PAPSS1 PARK7 PBRM1 PCLAF PCM1 PCNA PDCD10 PDHB PDIA6 PDS5A PFN1 PGD PHB1 PHB2 PHF14 PIAS1 PIAS2 PLCB2 PLEC PLIN3 PM20D2 PMPCA PNP PNPT1 POGLUT1 POGZ POLD1 PPHLN1 PPP2R1A PQBP1 PRAM1 PRC1 PRDX1 PRDX5 PRDX6 PRMT1 PRRC2A PRSS1 PRSS3 PSAP PSMD6 PSMD7 PSME3 PTBP3 PUM3 PYCARD RAB35 RAB8A RAD23B RANBP1 RB1 RBBP4 RBM22 RBM25 RBM3 RBM5 RBPJ RFC3 RFC4 RFC5 RHOA RNH1 RO60 RPF1 RPL18 RPL28 RPL32 RPL35A RPN1 RPP30 RPRD1A RPS19BP1 RPS23 RPS27 RPS6 RRP7A RSU1 RUNX3 S100A4 S100P SAMM50 SAP130 SATB2 SCML2 SDHA SEC23A SEC63 SET SH3BP1 SHKBP1 SIN3A SKAP2 SLC25A1 SLC25A5 SLFN11 SLX9 SMAD4 SMARCA2 SMARCAL1 SMARCB1 SMARCC1 SMARCD2 SMARCE1 SMC2 SMC6 SMNDC1 SMPD4 SNRPA SNRPD1 SNRPD3 SNRPG SNX2 SPC24 SPTAN1 SPTBN1 SRCAP SRI SRP14 SRP9 SSB SSRP1 STK10 STOM STOML2 STRBP STRN STT3B STXBP5 SUN2 SUPT16H SUPT5H SURF6 TADA2A TAF15 TAGLN2 TALDO1 TAOK3 TARS1 TASOR TASOR2 TDP1 TEX10 TFRC THOC2 THOC7 THYN1 TIMM23B TIMM44 TKT TLN1 TMA7 TMCO1 TMEM109 TNFAIP2 TNPO1 TOMM40 TOP2B TP53RK TPT1 TRAF3IP3 TRMT112 TUBA1B TUBB TUBG1 TUFM TXN TXNDC5 U2AF1 UBE2I UBL5 UBLCP1 UBP1 UBQLN1 UIMC1 UQCRB UQCRC1 UQCRC2 UQCRFS1 UROD USP7 UTP14A VAPA VIM VRK1 VTN WDR12 WDR76 WDR82 YARS1 YARS2 YLPM1 YWHAG YWHAZ YY1 ZC3H14 ZCCHC9 ZMYND8 ZNF346 ZNF385A

Column: cddis2017264x4.xlsx-Sup_Table_2B-Unnamed_8
Caption: Click here for additional data file
Genes (404): AAK1 ABCD3 ACAA2 ACAD9 ACAT1 ACO2 ACTL6A ACTR2 ACTR3 ACTR5 AFDN AGFG1 AHNAK ANGEL2 ANKRD11 ANP32A ANP32B ANP32E ANPEP ANXA1 ANXA11 ANXA2 ANXA5 ANXA7 AP2B1 APBB1IP APOE ARCN1 ARF3 ARGLU1 ARHGAP4 ARID2 ARID3A ARL6IP5 ARPC2 ARPC5L ATP13A1 ATP1A1 ATP5F1D ATP6V1A ATP6V1F BANF1 BAZ1A BID BST2 BUD23 C1QBP CALR CAPN1 CD44 CDC42 CDK11A CDK2AP1 CENPQ CENPU CENPV CHAMP1 CHD1 CHD1L CLTA CLTC CMAS CNN2 COG4 COPB1 CORO1A CORO7 CPNE1 CPNE2 CPNE3 CPT1A CSE1L CSNK1A1 CSNK1G1 CSRP1 CTBP2 CTNNBL1 CTNND1 CUL4A CUL4B CUTC CWC22 CYRIB DAPK1 DCXR DDX24 DERL1 DHX30 DIP2B DLD DNAAF5 DNAJA2 DNAJB11 DNM1L DNMT3A DOCK2 DOCK8 DR1 DYNC1I2 DYNLRB1 EHD1 EHD2 EIF2AK2 EIF2S2 EIF3E ELMO1 EMC1 EP300 ESYT2 ETFA ETFB ETV6 EXOSC3 FANCI FBXL12 FBXL18 FKBP4 FLNA FLNB FLOT2 FMNL1 FOXP1 FSCN1 GANAB GART GCA GIPC1 GLMN GNAI2 GNB2 GPI GPSM3 GSDMD GSK3B GSN GTF2H1 GTF3C1 GTF3C3 GTF3C4 GTF3C5 H1-6 H3-3A HADH HBA1 HDAC1 HDAC6 HDGF HERC5 HK1 HMGA1 HMGB1 HMGN2 HMGN4 HNRNPR HNRNPU HNRNPUL2 HPF1 HSDL2 HSP90AB1 HSP90B1 HSPA1A HSPD1 HTATSF1 IARS1 ICAM2 ICAM3 IDH2 IDH3A IKZF1 ING1 INTS14 INTS7 IPO5 IQGAP1 JMJD1C KAT7 KPNA4 KPNB1 LAP3 LASP1 LBR LDHA LGALS9 LMNA LONP1 LPCAT2 MACF1 MACROH2A1 MAD2L1 MANF MAP1S MAP4 MAPRE1 MAPRE2 MARCKS MCU MDH1 MED10 MED14 MED23 MED30 MGST2 MLKL MLLT1 MOGS MORC3 MRPL44 MRPL49 MRPL9 MRPS30 MSN MTHFD1L MX2 MYADM MYH9 MYL12B MYO1B MYO1F MZT2B NAPA NCAPD2 NCF4 NCKAP1L NDUFS3 NES NOL9 NOP9 NRGN NSL1 NSMCE1 NTPCR NUDT16 NUDT16L1 NUP210 NUP37 NXF1 OAS3 OASL OPA1 OSTF1 OXSR1 PAICS PAPSS1 PARP14 PBRM1 PCK2 PDCD10 PDCD6 PDE12 PDHB PEDS1-UBE2V1 PFN1 PGD PI4KA PIGT PLCB2 PLEC PMPCA PNPT1 POGZ POLR2G PPM1F PPP1R18 PRAM1 PRC1 PRDX1 PRDX5 PRMT1 PRPS2 PRR12 PSAP PSMA2 PSMA4 PSMA5 PSMC3 PSMD2 PSMD6 PSMD7 PTBP3 PYCARD QRICH1 RAB14 RAB1B RAB7A RAP1A RAP2B RBM3 RBM5 RBM6 RCN1 RHOA RHOG RICTOR RIOX2 RMI2 RNF213 RO60 RPL27A RPN2 RPS2 RPS23 RPS27 RPS3 RSU1 S100A4 S100P SAMM50 SATB2 SCRIB SDHA SEC23A SERPINH1 SET SH3BP1 SIN3A SIPA1 SKAP2 SKIC8 SLC25A1 SLC2A1 SLC7A5 SMARCA2 SMARCB1 SMARCC1 SMARCD2 SMC2 SMC4 SMNDC1 SNRPD3 SNX2 SP100 SP110 SPART SPI1 SPTAN1 SPTBN1 SRI SRP54 SSB SSRP1 STAG1 STAG2 STOML2 STRBP STRN STRN4 STT3B SUN2 SUPT16H SYPL1 TAGLN2 TALDO1 TAOK3 TARS1 TASOR TASOR2 TENT2 TFIP11 TFRC THOC2 TIMM44 TKT TLN1 TMA7 TMEM109 TMEM214 TNPO1 TNPO2 TOE1 TOMM40 TOP2B TPT1 TRAF3IP3 TRMT112 TUBA1B TUBB TUBGCP3 TUFM TXN UBE2I UBQLN1 UCHL5 UIMC1 UNC13D UQCRC2 USO1 USP24 USP7 UTP15 UTP4 VASP VAV1 VCL VDAC3 VIM VIRMA VTN XPO5 YARS2 YWHAB YWHAE YWHAZ ZNF385A ZNF787

Column: cddis2017264x4.xlsx-Sup_Table_2C-Unnamed_2
Caption: Click here for additional data file
Genes (62): AKNA ARHGAP15 ARHGEF2 ATAD2 BAZ1B BCL7C CHAMP1 DDB2 DOCK2 EEF1B2 EEF1D EVL FBXO28 FTSJ3 GATAD2A GCLC GTF3C1 GTF3C4 H1-3 H1-5 HDAC1 HDGF HMGA2 HNRNPA2B1 IFI16 IRF2BP2 KPNA2 KPNA3 MDC1 MYEF2 NCOR1 NIPBL NOC2L NPM1 NUCLEOLIN PDS5B PELP1 PLEC POP1 PPHLN1 RANBP2 RB1 RBM34 RBMX2 RFC1 RPLP2 RSRC2 SAFB SH3BP1 SMARCC1 SP110 SPINDOC SRRM2 STRN TERF2 TOP2B TP53BP1 TXLNA UTP14A VIM ZFR ZRANB2

Column: cddis2017264x4.xlsx-Sup_Table_2C-Unnamed_10
Caption: Click here for additional data file
Genes (77): ATAD2 ATRX BCL7C BCLAF1 BOD1L1 CAPRIN2 CCM2 CHAMP1 CHD4 DOCK2 DPF2 DYNC1LI1 EDC4 EEF1B2 EEF1D FTSJ3 FYB1 GTF3C1 GTF3C4 GTPBP1 H1-3 H1-4 HDAC1 HDGF HMGA2 IRF2BP2 KAT7 KPNA2 LIG1 LMNA MATK MCM3 MECP2 MYBBP1A MYEF2 MYH9 NOC2L NOP2 NUCKS1 NUMA1 PDS5B PLEC PML POLD3 POP1 PRR12 RB1 RBM15B RBMX RBMX2 RIF1 RPLP2 RPRD2 RPS3 RRP1B RUNX1 SAFB SLTM SMARCC1 SON SP110 SPINDOC SRRM2 SRSF1 SSRP1 STRN TCOF1 TERF2IP TMPO TOMM70 TOP2A TOP2B TOR1AIP1 TP53BP1 TXLNA ZC3H11A ZMYM3

Column: cddis2017264x4.xlsx-Sup_Table_2D-Unnamed_2
Caption: Click here for additional data file
Genes (50): ACIN1 ADD1 AKNA ALYREF ARHGAP15 BAZ1B BCL7C BCLAF1 BOD1L1 CCDC86 CEP170 DOCK2 FYB1 GATAD2B GTF3C4 H1-3 H1-4 HMGA1 HMGA2 HNRNPH1 IRF2BP2 KPNA2 LMNB1 MDC1 MED24 MED26 NCOR1 NELFE NOC2L NPM1 PDS5B PELP1 PHF2 PNN PPP6R3 PRP4K PRR12 SAFB SIPA1 SRRM2 TFAP4 TFIP11 TMPO TOP2A TOR1AIP1 TP53BP1 TRIP12 ZC3H11A ZKSCAN1 ZNF768

Column: cddis2017264x4.xlsx-Sup_Table_2D-Unnamed_11
Caption: Click here for additional data file
Genes (35): BCLAF1 BMP2K CCDC86 DDX21 DENR EVL FTSJ3 GCLC H1-3 H1-4 HDAC1 HNRNPC KIF23 KPNA2 LMNB1 MATK NBN NOC2L NOP2 NSMCE3 NUCKS1 ORC6 PML PPHLN1 RBM39 RIF1 RPLP2 SAFB SART1 SLTM SSRP1 STAG2 TCOF1 TOP2A TOP2B
